Paper: PMC12828399
Source: Rummagene, which extracts columns of genes from supplementary tables. Genes are given as human symbols even where the study used another organism, and not in the table's order.

Column: mmc1.docx-0-Primers
Genes (9): ACSL4, FTH1, GAPDH, GCLC, GCLM, GPX4, HMOX1, NQO1, PTGS2
